Paper: PMC7294779 (part 2 of 2)
Source: Rummagene, which extracts columns of genes from supplementary tables. Genes are given as human symbols even where the study used another organism, and not in the table's order.

Column: ACEL-19-e13147-s003.xls-File_S5-Gene
Caption: of these peaks were identified by annotation and designated as PML‐associated gene set (Files **S1 and S2**)  Supplementary File S1‐S5  Click here for additional data file
Genes (836): VASP, GNB2, SPC24, EML2, DNLZ, RRM2, CITED2, CCAR2, AJM1, DOK1, SEH1L, ZBTB7B, ATP5PD, LENG1, DHX30, FOXC1, UIMC1, TMEM179B, UBE2V2, CLIP1, NXF1, PLEKHH2, GNB1, DGAT1, DYNC1LI2, GIGYF2, ARSA, MARCKSL1, CIRBP, BAZ1B, SMC5, ENTPD7, KCNIP3, MLLT1, NFIC, HDAC2, AP2S1, ACADVL, SENP6, ZNF844, POLR2H, LTAP1, VOPP1, FAM20C, RANGAP1, AXIN1, ISOC2, SLC27A5, ATP6V0B, FNIP1, RECK, LIFR, ZNF469, BET1L, NOL6, RNF126, GSE1, PTH1R, LAS1L, CROCC, HCFC1R1, GDI2, BCKDK, RHPN2, ERGIC1, RRAS2, RNF34, PRDM4, HES4, LAGE3, GRIN3B, CCDC136, INPP5E, MAMLD1, CERS2, TBC1D24, PTGIS, ARAF, RILP, GIPC1, SETD1B, ACLY, PPP1R9B, PRKCE, MTX2, SPAG7, ATP6V1C1, FBRSL1, MEX3B, ABCA7, ZNF496, CABP1, HIP1, PRPF40B, GPRC5A, DENR, ASIC3, BAIAP2, JMJD4, OSBPL8, CDC25C, POLH, RABGEF1, TRAF4, CTBP1, HECTD1, SELENBP1, JUNB, SMIM14, NFIX, AAK1, NME3, EXOC2, HOXC5, FTH1, SMC1A, SNAI2, GRINA, DTYMK, RRAS, PACSIN2, DGKQ, HTR7, PPP1R3C, SPSB2, ENTREP3, SRC, PLXNB2, CDKN3, NOC2L, ATP5F1D, PHLDA1, CAMK2G, ARNT, TMEM135, DRAP1, ZNF276, PANK2, GADD45B, MZF1, CUL3, ASIC1, TRIM8, GRN, STARD9, MICAL3, ROGDI, KCTD12, OGFOD2, UQCC5, MAFB, COMMD5, PCBP2, EPHB3, ISYNA1, GNPTG, PPP6R3, ATL3, SLC66A2, CIC, NAA16, SPAG5, ISCA2, CFD, UBE2I, TNIP1, IFNGR2, NAGLU, GAA, RCE1, RFX2, APRT, R3HCC1L, SLC27A1, RAB40C, LDHA, SMARCC2, TRAF7, RERE, LIMK1, SLC26A6, COPS7B, NPAS4, ZDHHC7, AHCY, PDE4A, FLYWCH1, PLAT, TUBB6, AKNA, CXXC5, UCN, RCOR3, MFSD2A, ZNF180, SBF1, SLC27A4, ZSWIM1, NPTXR, LPAR6, MICALL2, TNFRSF10D, ENSA, TFEB, TTLL11, LONP1, RABAC1, B4GALT5, CD248, TTLL1, CDKL1, XPO1, SMCHD1, GBA2, SLC49A3, HERC4, NELFB, VPS37D, ABCD1, TXNDC11, NT5C, NDST2, NINJ2, TMEM200B, EMC8, TBK1, DPH1, OTUD4, PPP1CB, CNOT3, NFATC3, HOXB4, MN1, ENHO, CCDC71L, FRAT2, FADS1, WTIP, LIN54, GATA6, STX5, GPR137, TOX, BAHCC1, ATG16L2, CPSF1, HNRNPAB, CCDC85B, LHX9, TRIM62, ATF4, PLEKHH3, RAPH1, EIF5, PPP2R5A, C19orf12, HOOK3, LRRC34, HSPA5, BCOR, UBE2J1, NUDT18, CUL5, KAT7, DBNDD1, SMOX, JADE2, MMP24OS, SLC27A3, ZNF555, OAZ1, MAPRE1, GINS4, MXRA8, GPX4, FLRT1, PODNL1, CISD3, SLIT3, PER1, AP2A2, VARS1, C14orf93, COL1A1, ANGPTL2, SCAP, RAB40B, RFX8, MROH6, NCKIPSD, REEP4, SBNO2, ESD, INKA1, NAA60, DDIT4, KHSRP, HAPSTR1, TM7SF2, TBCD, STAT6, CDC42EP4, AP2A1, LRP6, ACTR1B, FABP3, FITM2, SSBP3, TMEM222, KMT2A, GALNS, KCNC3, HRAS, LRCH4, CHAC1, RAB11FIP2, NPLOC4, YES1, PPP6R1, NOL7, PDGFRA, MADD, ATXN7L2, ACAP2, SIGIRR, RELB, CCDC81, CMTM3, FLOT1, RPS20, RASSF7, DENND4C, TRAPPC5, MCM7, NBPF1, SNX11, SEZ6L2, ANKRD11, RALBP1, BMPER, FGFRL1, SLC16A3, MROH1, DIRAS1, DENND4B, G6PC3, ABCB10, SSC5D, TCTA, UPF1, STK3, CDK4, WASF2, CARNS1, LRRC73, MYOF, EXTL1, NFKBIA, RIPOR2, ZNF589, PROCR, TAPBP, BIRC2, CNPY3, TEDC2, SHARPIN, SMPDL3A, LTBP4, MAU2, CTBP2, NAB2, BICD1, DBN1, SPATS2, HPSE, IMPDH1, CES3, HNRNPH1, PHF19, PLD6, TSC1, KAT6B, SLC2A8, CASTOR1, SREK1, PTPN18, AHRR, IRAK2, SLC2A6, NUMBL, THSD1, RARA, ZMYM5, RNF141, FSCN1, VASN, ANAPC11, GRIN2D, LATS2, TMEM214, GALK1, KANK2, RHOD, UBA6, ROCK2, RB1CC1, DPP7, STK11, MAP3K2, SLTM, FZR1, ANXA7, CLIC4, SLC39A13, E2F8, ANKAR, SCAI, KDM4B, SOCS7, FOS, RIPOR1, STYX, UCKL1, TARBP1, UVSSA, MAPK7, IRF2BP1, PEF1, RAB7A, C22orf23, MACROD1, FXR2, C16orf86, CREBBP, TECPR2, TSR3, SLC25A6, FAR1, ARAP1, LEMD2, ZNF143, TMEM131, KLHDC2, PIK3R2, RBM6, CACFD1, IRF2BPL, TOB1, SLC29A4, THUMPD2, SKI, SERP1, TMEM151A, RPS27, TCF25, DNM2, MELK, MAP7D3, ZFYVE28, SLC43A2, COL5A3, PGK1, DCAF15, GLIS2, PTMS, TOP2A, FRYL, SHISA5, ARL6IP4, WSB1, ANAPC5, ZNRF1, USF2, LRRFIP1, MAPK8IP3, PRMT1, CA11, KLHL12, TLE2, NCKAP5L, HYLS1, WBP2, FOXO3, ATF1, TRIM33, NCLN, PRKX, NR4A1, EIF2D, ATOSA, COMTD1, ZNF287, WDR45, CLSTN3, SIX5, C6orf132, S100A13, ATP8B3, MAF1, UNK, IFITM1, BCAS3, RLF, ITSN2, SARDH, TNRC6B, ASXL1, TELO2, NDEL1, LPIN2, SSR4, CRISPLD2, PKMYT1, STARD7, KLF10, BOK, CORO2B, TUBB3, FARP2, PIAS4, HSD17B12, IARS1, SPATA2L, AGK, CBX8, EDF1, SPIRE2, AZIN1, KLF6, KCND1, ZBTB7A, RAB8A, DGKH, C8orf58, CAPN1, IL27RA, EIF4H, ING5, GOLGA5, MEMO1, UQCR11, RPL8, GCHFR, CPSF4, BLTP3B, ADRM1, BCAT2, PTK2, MEPCE, BICD2, ZMYM2, HEXD, SLC25A42, GFPT1, SUFU, RPS6KA2, RAI14, IRF7, BBC3, PIEZO1, CRTC1, BACH1, GAS2L1, SAMD11, C8orf82, ANKRD37, RNF123, TEFM, NUCB2, SUSD2, SORBS3, UBTF, FKBP8, CCT3, P2RX4, USP9X, ATP2B4, ESRRA, SPINDOC, LRP5, CPT2, HS6ST1, CCDC102A, BAHD1, DDAH2, STYXL1, MEF2D, CYTH3, ICE1, CNOT12, PRRX2, SEMA7A, CSAD, TMEM120A, E2F7, PCDH1, VPS28, FZD1, ARID3A, STAM2, CDK2AP1, PSMD12, UTRN, GBA1, UBE2J2, PXDC1, OSBPL3, SEC14L1, CDKN1A, VPS4B, ALPL, HNRNPL, ARGLU1, FBH1, NAE1, ALDOA, NPAS1, STRIP2, STAT3, CCDC8, MEX3D, D2HGDH, TMEM250, SLC12A4, BPTF, PISD, USP19, COTL1, FXN, MIB2, SIKE1, OAT, ABCB6, TRPC4AP, CANX, ARHGAP5, MTHFR, TEX30, LPAR2, GPSM1, B3GAT3, PYGB, TNXB, USPL1, CIZ1, RBPJ, NAA50, PRRC2B, ARHGEF10, VANGL1, EMD, RIN2, C17orf107, CLIP2, BAX, PLXND1, EEF1D, APBB2, DUS1L, RARG, DYNLT2B, MLLT10, CORO6, PLA2G4C, AP1S2, ALKBH7, SH3BP2, FER1L6, OTUB1, ZNF687, KCNG1, STOML1, RPL13, SLC1A5, TIGD7, TPM1, WDR18, EVI5L, TTYH3, HGH1, NR1D1, CXCL16, SMARCD3, ANKRD12, EIF4ENIF1, NSD1, PCMT1, GRK5, ANO8, SAMHD1, PIN4, HLCS, MXD4, PPP1R12A, UHRF1, SLC16A5, DYNC2I1, EFEMP2, DDX6, GSK3A, RNH1, SLC25A39, TEAD3, FAM171A1, CAPN11, FLII, ACTN4, PDS5B, GLE1, LRWD1, SMARCD1, POLR2E, HOOK2, HLA-E, GPR108, MAPRE3, FPGS, SERTAD2, GAPDH, RP2, TMEM204, ZNF44, SUZ12, SOWAHC, SLC75A1, EMC6, ARHGAP35, CRY2, CCDC57, SLC25A28, ICAM5, NFAT5, BANP, PDK2, SLC35E2B, CTPS1, PHPT1, VPS53, AJUBA, FAM8A1, ARFGAP2, PPFIA4, PRDX4, RALY, ARPC1B, MFSD11, ITGB1, MAP2K3, NME6, LDLR, FBXO27, HNRNPM, ZNF586, TMEM141, GYS1, CLK2, SMARCD2, LUC7L2, ITSN1, RIN1, ZBTB40, NOP53, ZDHHC24, BCL9L, FAM193A, SLC38A2, DYNC2I2, ACKR3, CUL1, KDM5B, SHROOM1, AGPAT2, KANSL3, PPFIA3, HSCB, EFNB2, PTGES2, CAPN7, PER2, IFT81, CNNM2, SZRD1, ABHD8, ING2, CLK1, TP53INP2, CYTH2, LRR1, DHCR7, FLNA, SP2, HSPB1, ENAH, STK38L, LMNA, TMEM65, CDC42BPB, AFF4, CCL3L1, SOCS4, VPS13D, NECAB3, CCND3, CREBL2, CBX5, MYO1C, ZNF324, MAMSTR, U2AF2, AHNAK, PTPRS, SFXN5, EEF2, USP53, ELN, ZDHHC16, IFFO1, MATR3, REEP3, PCYT1A, AKR7A2, SFT2D3, PRKACA, QRICH1, SLC35G2, SQSTM1, DOCK5, HIC1, PSME4, TXLNA, PTMA, CHLSN, KLF2, RXRA, MCOLN1, MKNK2

Column: ACEL-19-e13147-s004.xls-855-Gene
Caption: were aberrantly expressed in HGPS cells compared with NHDF cells (Figure 5e, and File **S6**)  Supplementary File S6  Click here for additional data file
Genes (812): PLXNA1, THRA, AAAS, CASTOR1, UBTF, CLPTM1, CAPN1, GSE1, AMDHD2, GRM4, DYNC2I2, SHARPIN, NPTX1, TARBP1, MN1, HCFC1R1, TTC9B, WBP2, GATA6, COPRS, BRF2, SPAG1, ACOT11, IMPDH1, TMEM259, SLC49A3, MEX3C, KHDRBS1, ACTN4, NTSR2, ZNF703, PSMG2, GPSM1, SIX1, ANKRD37, BAIAP2, ESYT3, SPATS2, STOML1, BANP, HNRNPK, AP2A1, BAIAP3, CXCL16, RPS27, NELFB, PDLIM2, MMP24OS, ESD, RAP1GAP2, FOXO3, ABCA7, OLFM2, PRRX2, DDX6, FOXK1, PPP1R12A, SMPD4, ZFP36L2, FITM2, ITM2B, PNMA1, HOOK3, PPP1R9B, STMN1, RFX8, ROBO4, PPP6R1, HS6ST1, C22orf23, P4HB, GLIS3, HPS6, MYEOV, CCND3, EIF4ENIF1, FAM178B, TECPR2, IRF2BPL, AJUBA, TRAPPC5, BACH1, REEP3, GCNT4, FAM76A, LONP1, NTN5, CLSTN3, NCLN, NBPF1, NR4A1, MZF1, SFXN5, PSMA7, WSB1, RRAS, ZFYVE28, NDST2, MICALL2, RRBP1, C6orf132, KLHL12, TUBGCP4, LHX9, IL6R, IER5L, CFAP184, NPLOC4, ZBTB7B, RBFA, KAT6A, LRRC73, DOT1L, KCNG1, CDK2AP2, PER2, SLC75A1, ADPRM, SRRM1, ADRM1, ARL16, STRIP2, ARNT, PUSL1, CPNE7, LAMC3, RNF123, SIM2, BATF3, ATG101, MROH1, TRIM62, ATF4, SCAP, DGAT1, TRIM33, CIRBP, SMPDL3A, AGTRAP, ATP6V0C, MEMO1, IL15, SORBS3, SMARCD2, TRAF7, SLC39A3, CD248, RTN4, KAT6B, NUMBL, GIPC1, EIF5, CFD, PROCR, RNF38, OR7D2, ATP6V0D1, HOXC5, INKA1, FABP3, BMPER, KCNQ2, NCOA2, BCAT2, DENND3, MICA, AURKAIP1, TPRN, SLC12A4, YJU2B, CCDC102A, THOP1, WDR45, MAPRE1, LIMK1, ARHGAP5, SLC1A5, MAP6D1, JPH2, MISP, ZNF837, KLHDC2, KDM6B, LENG8, MAF1, ATP6V0B, GBA1, GAS2L1, EIF4H, SLC25A28, TCF3, FARP2, ZBTB45, MELK, MKNK2, PRELP, ATP5MJ, DOHH, CCDC8, UNK, RANBP3, ABCB10, C14orf93, TRPC4AP, KLHL5, FZD1, SIKE1, B3GALNT2, LIN54, FER1L6, PLEKHH2, NDEL1, SENP6, LRFN3, TEFM, GPRC5A, NPAS1, ATOSA, GAA, AKNA, ENSA, EFEMP2, RNPEPL1, SLC35C1, ODAD3, DCAF15, EIF2D, BRPF1, POLR1G, SET, CDK16, PLG, EPHX2, TRAF4, AAK1, SMARCC2, TMEM214, MAP7D3, FAM53A, RABGEF1, LMNA, STARD9, ENTPD7, DEDD2, JMJD4, VPS13D, SLC38A3, ORC2, SNX18, STIP1, RPL8, VPS4A, SAMHD1, LDLR, PSMD8, MAPK7, WDR38, SELENBP1, TRIM65, SLC35E1, E4F1, CDC42EP4, ELN, OSBPL3, NAB2, MADCAM1, TLE2, UNG, SERTAD2, HMCN2, IRF7, TMEM120A, SBF1, NME6, SWI5, REEP4, CROCC, OSBPL5, TUBB3, VDAC3, BIRC2, AHCY, SERPINB9, KPNB1, GPR176, CIC, TMEM144, AGPAT2, ISYNA1, RANGAP1, EFCC1, TTYH3, HPSE, NOP53, DGKQ, DDX17, ARHGEF10, TNRC6B, FOSB, FLII, PODNL1, MAP3K2, MFSD2A, MEAK7, HRAS, RABAC1, ANKRD11, PFKFB3, HLCS, RNF141, TOB1, STK3, SEH1L, ICAM5, COL5A3, FBH1, FBXO11, TSR3, FLOT1, FZR1, RUSC2, PSKH1, DDAH2, PYGB, ACKR3, VPS37D, SLC29A3, STK38L, RARA, PTPRS, BCL2L1, CDC25C, CORO2B, LIFR, RPL13, NUAK1, MRTFA, CBX8, TRERF1, DIP2A, ZNF496, RELT, GIGYF1, CORO6, ZNF589, LGR4, CCDC81, VPS53, FEM1A, HEXD, ANXA5, ARHGAP35, VPS35, CHAC1, KLF10, EEF1A2, TSC1, EFNB2, CANX, FTH1, KLF6, ZDHHC16, CLOCK, CLIP2, RHO, ROGDI, PGD, UBE2I, FXR2, SNX5, SPR, UCN, ITSN1, ALDH1L1, PRDM4, SQSTM1, LRP6, FBXO27, CREBBP, LRRFIP1, PKMYT1, SPMIP6, TXNL1, FLRT1, COMMD5, MFSD11, DHCR7, CHTF18, RARG, KCNN1, SPAG5, MYOF, TUBA1B, CTPS1, STAT3, USP53, FOXH1, HTR7, S1PR5, TBX21, MAD1L1, ANXA7, GNA11, TMEM65, PLAT, NCKAP5L, EVI5L, SPAG6, SIGLEC9, CCDC136, IFFO1, RAB11FIP2, TPD52L2, CARM1, LSS, CEP85, IL27RA, STAU1, TXLNA, SLC16A5, EXOC2, ZNF34, PIEZO1, CERS2, FOXK2, ZNF48, CRISPLD2, IFFO2, ARF4, TMEM97, NF2, CHRAC1, AP5Z1, S100A13, LRCH4, TCTA, CTBP2, VASP, CISD3, LYL1, SPINDOC, IARS1, SNX11, C19orf81, FLNA, PMVK, HP1BP3, SAMD4B, PRKCE, SH3BP2, EID2, PLXND1, MARCKSL1, ID4, SNRNP70, SAMD11, SCRIB, MAEA, PHF19, LRR1, POLR2L, GPR108, ACTB, PTMA, GYPC, APBB2, NFIX, MAP1LC3B, SBNO2, SLC38A2, TNNT2, TMEM45A, UQCC4, IRAK2, GPR137, HRK, ARMC6, GLIS2, GOLGA5, NOL6, HES4, FAM20C, MEX3D, ANGPTL2, RPS6KA2, KCNIP3, RAB7A, MIEF2, UVSSA, POLD4, SEMA7A, STYXL1, EPHB3, H4C5, AKAP8L, MAP4, PRPF40B, ZNF532, UPF1, GSK3A, GATD1, FOXC1, AP1S2, CPSF1, PEA15, HNRNPF, PIK3CD, TOX, CARNS1, SPATA2L, AJM1, C8orf58, DPH1, SOWAHC, SLC39A13, ABCD1, MMP15, FSCN1, KCNC3, ACLY, TEAD3, MEX3B, TNS1, DLX2, DIRAS1, MID2, FLYWCH1, FTCD, HNRNPL, ATP2B4, EMC6, SMARCD3, RSBN1L, CABP1, POMT1, PARN, LDHA, SBF2, SSBP3, ZBTB25, COMTD1, SRC, TPM1, PPFIA4, DOK7, GRK5, PLA2G4C, BICD2, TMEM131, LTBP4, KCND1, SIGIRR, SUSD2, MUC5B, RNF126, SLC16A3, SARDH, MAFK, PRMT2IP, TEDC2, PRKX, CPSF4, SLIT3, DGKH, SEZ6L2, CYTH3, HEBP2, MIDN, FGFRL1, TMEM151A, CKS1B, ALDOA, RNF166, KANSL3, PCYT1A, P4HA1, RBBP4, RUNDC3A, MUC6, GPX4, KHSRP, KCTD12, FPGS, AKTIP, RPS20, SMARCA4, ALPL, DRAP1, ANAPC11, PKP3, HERC4, SYNC, SCAMP4, SUZ12, NAPB, DAG1, CCDC57, HGH1, DOK1, TNFRSF10D, EEF2, BCAS4, PNMA8B, B4GALT5, MAFB, JUNB, CALM1, MYO1C, E2F7, EDF1, CCAR2, TRABD2A, PDE6D, SRL, MLLT1, AMACR, PACSIN2, NME3, STING1, TMEM223, RIN2, IFITM1, LPAR6, USP19, BET1L, SLC27A4, BAG2, PER1, RALY, GPR17, TMEM200B, INPP5E, BCL3, CAPN11, GYS1, FTL, BOK, TUBB6, HOXB9, THEM4, PLEKHH3, VPS72, TNK2, FAM222B, TMEM141, PCMT1, GBX2, BPTF, CIAO3, VOPP1, LRWD1, PDZD7, ARAP1, WDTC1, FAM174C, PTK2, MEF2D, UBE2V2, ATP5PD, SMARCC1, NAT10, OSBPL8, TONSL, ZYG11B, KLF2, UQCRFS1, MRPL21, APRT, DUS1L, SLC3A2, DSTN, NPBWR2, GAPDH, C16orf86, MACROD1, KCNT1, TEDC1, PRDX4, ZNF324, SMC5, COTL1, RIPOR2, TP53INP2, SRSF3, ZNF469, GLG1, SNX29, IFT81, HSPB1, GNB1, PGK1, PC, RXRA, NFKBIA, MIIP, B3GAT3, CCNO, SLC29A4, IFNGR2, CITED2, C8orf82, HIPK3, BICRA, TRIO, ATG16L2, STX1A, ASIC1, DNAJC5, ACTR1B, MCOLN1, DNM2, MAFF, NAE1, PTGIS, SLC35E2B, NECAB3, CCNG2, SEC13, STARD7, TIGD2, DOCK5, PPIA, SOCS5, STAT6, HSCB, PLEC, TFEB, RASSF7, COPS7B, SPNS1, ABHD8, ALPP, LAGE3, HIP1, NIBAN2, TRAF2, NAA16, PDGFRA, YBEY, ZNF750, RECK, DBNDD1, BLTP3B, MAFA, ANO8, CCDC71L, LRRC74B, DENR, SCAI, AHRR, GFPT1, KDM5B, GNB2, FMNL3, NCKIPSD, RELB, FASN, EPS15L1, SMOX, TNXB, SUV39H1, LEMD2, ICAM3, GRIN2D, AUP1, TFAP4, BCKDK, SLC25A6, SFXN2, RIPOR1, KRI1, CNNM2, SPON2, MXD4, SLC2A8, KCTD5, CYBRD1, NRP1, TUBB4B, HOXB4, NSD1, ERRFI1, TUBB2A, MAMSTR, CAPG, NFIC, GRIN3B, PPFIA3, TUBB, THSD1, NR1D1, MYBPC3, PCDH1, DNAJB1, MAMLD1, AMZ2, FNIP1, P2RX4, FBRSL1, LTBR, RHPN2, RHOD, SLC43A2, IRS2, LRP5, BAZ1B, DENND4B, FNBP1, PGAP6, NPTXR, SLC2A6, ABR

Column: ACEL-19-e13147-s004.xls-365_HGI2si-Gene
Caption: were aberrantly expressed in HGPS cells compared with NHDF cells (Figure 5e, and File **S6**)  Supplementary File S6  Click here for additional data file
Genes (359): TMEM214, FAM178B, GLIS2, P2RX4, SIKE1, RNF166, SAMD4B, COMMD5, HIPK3, CARNS1, VPS72, NME3, SMARCA4, GPR137, DENND4B, CORO2B, BCL2L1, RNPEPL1, GPR176, ENTPD7, IFFO2, SHARPIN, PUSL1, TNFRSF10D, TIGD2, PEA15, IARS1, TUBB4B, ELN, SMPD4, PFKFB3, PYGB, GBX2, HRAS, ATP6V0D1, MEX3C, PPP1R9B, DGKQ, WBP2, TBX21, LGR4, STX1A, C8orf82, ZNF469, RIPOR1, HERC4, JMJD4, DCAF15, SORBS3, MCOLN1, MAEA, RNF126, POLR2L, CCDC71L, GSK3A, CARM1, BRF2, FLYWCH1, TP53INP2, MAFK, MIIP, IL15, LEMD2, DOHH, IRF2BPL, TCTA, NCOA2, FXR2, C22orf23, HSPB1, DGKH, ZFP36L2, ATG101, WSB1, OSBPL8, SPAG6, RNF38, SENP6, TMEM259, LMNA, B3GAT3, NSD1, FZR1, SCAI, CCND3, LIN54, DAG1, C6orf132, PLXNA1, IFFO1, NPLOC4, FLII, DEDD2, ANAPC11, STK3, ACTB, DUS1L, CANX, ACTN4, ALDH1L1, GYS1, CIAO3, AURKAIP1, SLC16A3, MAD1L1, VASP, RABAC1, TMEM151A, CDK2AP2, SLC35C1, MYO1C, MMP15, GIPC1, BCKDK, SET, TSC1, GBA1, SPATS2, EVI5L, SLC35E1, NCKAP5L, NUMBL, SPATA2L, AMZ2, EIF5, PPP1R12A, RRAS, NELFB, NCKIPSD, ITSN1, FASN, VPS35, TCF3, JPH2, SMARCD3, APRT, ITM2B, AP2A1, P4HB, PLXND1, MEX3D, GAPDH, DDX17, BPTF, TPD52L2, HRK, TNRC6B, MROH1, TONSL, TUBA1B, LONP1, MIDN, PLEKHH3, BLTP3B, IFITM1, FSCN1, PPFIA3, TUBB, KCNG1, COMTD1, ROGDI, MIEF2, CPSF1, SLC2A6, SEC13, CCNG2, CLOCK, CLPTM1, NAA16, TMEM141, TRIM65, FBXO11, FNIP1, WDR45, MAP7D3, MAP3K2, SBF2, NOL6, VPS13D, MZF1, DNAJB1, KPNB1, STARD7, AGPAT2, SLC38A2, CPNE7, FOXK1, PSMA7, DENND3, THOP1, AMDHD2, TRIM33, MFSD2A, PSMD8, KHDRBS1, NTSR2, STOML1, ZBTB7B, SMARCC1, PARN, RALY, ZYG11B, HOOK3, PRDM4, KCTD12, MEF2D, SCAMP4, LRWD1, GAS2L1, FPGS, AP5Z1, RAB11FIP2, INPP5E, RUSC2, SLC27A4, SAMHD1, SLC39A3, SOCS5, MUC5B, ATP6V0C, SCRIB, VPS53, LRFN3, ADRM1, TEDC1, ZBTB45, NIBAN2, ATOSA, TUBB2A, SEH1L, GRIN3B, DNAJC5, PLEC, DDAH2, RNF123, TNXB, GOLGA5, PKMYT1, THEM4, PPP6R1, FOXO3, HNRNPK, KDM5B, RUNDC3A, MICALL2, COPRS, DENR, IMPDH1, KCTD5, YJU2B, ARHGAP5, KAT6A, AAAS, RRBP1, DDX6, SLC38A3, HPS6, FBRSL1, NRP1, PCDH1, RASSF7, HMCN2, CAPN1, SLC3A2, DNM2, H4C5, POMT1, UQCC4, AHCY, CYBRD1, TUBB6, CISD3, CNNM2, SLC12A4, TSR3, MAFF, RAP1GAP2, PDGFRA, BAIAP3, LRCH4, CD248, ALDOA, TEAD3, E4F1, SUZ12, LIFR, CLIP2, B3GALNT2, NPTX1, OSBPL5, HNRNPF, DOK1, FAM174C, VPS4A, PRELP, SBF1, DGAT1, S1PR5, PLG, PLEKHH2, SNX18, HES4, AJM1, MYBPC3, SLC39A13, KAT6B, BOK, PLAT, CCDC102A, SIGLEC9, STAU1, ZNF324, PIEZO1, MUC6, FLNA, PRMT2IP, ARMC6, MAP6D1, SRRM1, TRAF4, RECK, RELT, TRAF2, FEM1A, SNX5, SPNS1, KLF2, ANO8, TRAPPC5, ICAM3, MMP24OS, TPRN, GCNT4, GNB2, PGAP6, SLC75A1, CIC, TEDC2, MAF1, STYXL1, ZNF48, NCLN, VOPP1, HP1BP3, GRM4, LTBR, GNA11, TMEM65, CHTF18, MYEOV, ABR, TMEM131, LSS, AUP1, WDR38, TNK2, BAZ1B, ATP6V0B, USP53

Column: ACEL-19-e13147-s004.xls-343_HGFTI-Gene
Caption: were aberrantly expressed in HGPS cells compared with NHDF cells (Figure 5e, and File **S6**)  Supplementary File S6  Click here for additional data file
Genes (334): AGPAT2, MUC6, B3GALNT2, RAB11FIP2, SPINDOC, HPS6, EPS15L1, AJM1, NPTXR, PPP1R9B, USP53, ARHGAP5, TIGD2, TRAPPC5, RBBP4, FBXO11, HP1BP3, GYS1, NPTX1, TUBGCP4, TUBA1B, TMEM141, GBX2, CISD3, BCKDK, RRBP1, BET1L, SIGLEC9, SAMHD1, EIF5, P4HB, PTK2, MROH1, FMNL3, RNF123, PLXNA1, THOP1, PLEC, MUC5B, MAMLD1, TEAD3, FLII, FAM174C, RABAC1, H4C5, CKS1B, CD248, SUZ12, PKMYT1, ACLY, APRT, LYL1, LRCH4, ITM2B, MEX3D, NDST2, ATOSA, SEH1L, DHCR7, SBF2, CHTF18, HS6ST1, MYEOV, HOOK3, STIP1, TUBB2A, TMEM45A, ZYG11B, PGK1, VPS35, BATF3, MYBPC3, ALDOA, TRIM65, FLNA, TMEM120A, MICA, AAAS, CLOCK, COMTD1, RNF38, GNA11, GSK3A, ATP6V0B, GATD1, NSD1, CDK2AP2, SMARCA4, JMJD4, ARL16, LIFR, SCAMP4, NUAK1, MELK, KAT6A, ARMC6, LDHA, SFXN2, GRM4, ABCD1, SLC35E1, ISYNA1, CORO6, PFKFB3, KAT6B, SCAI, ANAPC11, KRI1, SMPD4, SUSD2, IARS1, TMEM131, FZR1, RSBN1L, PLEKHH2, DYNC2I2, GOLGA5, NCLN, MCOLN1, CNNM2, MAP3K2, LMNA, CCDC102A, TNRC6B, KDM6B, OSBPL5, ITSN1, FEM1A, SPATS2, ACTB, TCF3, B3GAT3, UVSSA, COL5A3, CARM1, TEDC2, NPAS1, CCNG2, RECK, FOXK1, GAS2L1, TRPC4AP, PUSL1, NOL6, BLTP3B, LGR4, CLIP2, MAP6D1, SMARCD3, P2RX4, DENR, MMP15, AP5Z1, SPNS1, DENND4B, TMEM259, S100A13, OSBPL3, LTBR, S1PR5, NUMBL, DCAF15, PIEZO1, CPSF1, AP2A1, VPS13D, LRFN3, CDC42EP4, JPH2, FPGS, NCOA2, TPM1, SLIT3, CEP85, VPS53, SCAP, CYBRD1, OSBPL8, LSS, IMPDH1, SUV39H1, STMN1, FSCN1, INPP5E, INKA1, PPP1R12A, COPRS, MIDN, TMEM65, UQCC4, ACTN4, FASN, IL6R, GNB2, GLG1, DDX6, TMEM223, NTSR2, IRAK2, WDR38, BMPER, ZBTB7B, LIN54, BPTF, NR4A1, TUBB, SERTAD2, STAU1, MRTFA, ICAM3, NAA16, NPLOC4, PRKCE, NCKAP5L, PSKH1, SLC16A3, DNM2, DOK1, PSMA7, KCNN1, SRSF3, PCYT1A, BAZ1B, MID2, HERC4, FOXO3, AHCY, IL15, FAM178B, ZNF469, MICALL2, CAPN1, HES4, SAMD4B, ATP6V0D1, TOB1, SMPDL3A, SMOX, GCNT4, B4GALT5, DAG1, GBA1, STK3, DGAT1, FAM20C, FOSB, SIKE1, SOWAHC, SENP6, AMZ2, PLEKHH3, MMP24OS, MEAK7, VASP, PMVK, NME6, MN1, IFT81, SLC38A2, CDC25C, PRDX4, DOHH, TUBB4B, NIBAN2, SLC39A13, SPAG5, KCTD5, TSR3, ATP6V0C, RANBP3, P4HA1, SORBS3, HIPK3, TRIM33, CITED2, AMDHD2, LRR1, PROCR, HGH1, RANGAP1, SLC75A1, SEC13, ANKRD11, CCND3, PPP6R1, RELT, ELN, BCAT2, DUS1L, CLSTN3, ZNF532, POLR2L, PLXND1, SPAG6, FARP2, CARNS1, CLPTM1, CIC, CABP1, MEX3B, MAD1L1, ANO8, PLG, IRF2BPL, ADRM1, KLHL5, TNS1, PPFIA3, DGKH, SEZ6L2, OLFM2, DOT1L, PPIA, SHARPIN, MEX3C, RPS6KA2, TMEM214, AURKAIP1, SLC38A3, TEDC1, RARA, PRDM4, FZD1, RIN2, SARDH, GPRC5A, GAPDH, PGAP6, PHF19, THSD1, MAEA, NME3, TRAF2, BICRA

Column: ACEL-19-e13147-s004.xls-230_HGI2si_HGFTI-Gene
Caption: were aberrantly expressed in HGPS cells compared with NHDF cells (Figure 5e, and File **S6**)  Supplementary File S6  Click here for additional data file
Genes (227): DENND4B, GRM4, COMTD1, USP53, GYS1, SLC16A3, CYBRD1, AURKAIP1, RABAC1, RNF123, BCKDK, NME3, TMEM131, GCNT4, FEM1A, ATP6V0D1, SPAG6, DNM2, HOOK3, MUC6, ZYG11B, PPP1R9B, DDX6, TUBA1B, ACTN4, DOK1, SHARPIN, H4C5, CCNG2, ZBTB7B, HERC4, THOP1, FZR1, MAP6D1, JPH2, AJM1, ATP6V0C, NCLN, LRCH4, FASN, INPP5E, PPP1R12A, NCOA2, PLG, FLII, LRFN3, APRT, HES4, ADRM1, BLTP3B, DUS1L, MMP15, BAZ1B, SORBS3, B3GAT3, KAT6A, TRIM33, CLPTM1, COPRS, AMDHD2, MYBPC3, SLC39A13, OSBPL5, MEX3D, PLEKHH3, MAP3K2, CISD3, NPTX1, NUMBL, LGR4, DGAT1, SCAMP4, MEX3C, TIGD2, NSD1, P4HB, CDK2AP2, SUZ12, RELT, KAT6B, NOL6, SLC38A3, S1PR5, MAEA, P2RX4, FOXK1, ITM2B, TUBB, NCKAP5L, GAS2L1, RRBP1, GBX2, SBF2, SPNS1, FPGS, TCF3, TNRC6B, SMPD4, MROH1, TMEM259, GBA1, TRIM65, SLC75A1, TUBB2A, VPS13D, FAM178B, LIFR, IARS1, UQCC4, ATOSA, NTSR2, TEDC1, RNF38, PLEKHH2, ZNF469, SLC35E1, B3GALNT2, LSS, ATP6V0B, ACTB, ARMC6, KCTD5, CCND3, CPSF1, GNA11, SIGLEC9, ANAPC11, SAMHD1, HIPK3, MMP24OS, TEDC2, CHTF18, LMNA, STK3, PKMYT1, CARNS1, PGAP6, CNNM2, PPP6R1, TRAPPC5, PLXNA1, CAPN1, MYEOV, AP5Z1, TEAD3, MUC5B, EIF5, HPS6, AAAS, CLIP2, DOHH, SMARCD3, FBXO11, TUBB4B, AMZ2, PFKFB3, ANO8, SCAI, MCOLN1, PRDM4, NAA16, ARHGAP5, MIDN, SAMD4B, SEH1L, SMARCA4, PPFIA3, PSMA7, FOXO3, TMEM65, ELN, PUSL1, ICAM3, LTBR, AHCY, STAU1, VPS35, CD248, AGPAT2, CLOCK, SEC13, ITSN1, NIBAN2, FAM174C, RECK, GOLGA5, BPTF, DGKH, FSCN1, HP1BP3, MICALL2, GAPDH, POLR2L, VPS53, DCAF15, TMEM214, CIC, RAB11FIP2, PLEC, SLC38A2, WDR38, TMEM141, CARM1, TSR3, OSBPL8, AP2A1, PIEZO1, JMJD4, IRF2BPL, IMPDH1, GSK3A, SIKE1, NPLOC4, FLNA, CCDC102A, MAD1L1, GNB2, PLXND1, TRAF2, IL15, DAG1, SPATS2, LIN54, ALDOA, VASP, SENP6, DENR
